Paper: PMC8392328
Source: Rummagene, which extracts columns of genes from supplementary tables. Genes are given as human symbols even where the study used another organism, and not in the table's order.

Column: cells-10-01970.nxml--Unnamed_9
Caption: Interestingly, MYC, CXCL8, and TIMP1 were among the genes displayed by the prediction tools (**Table 1**)  Correlations of RV59 with NCI synthetic compounds and standard anticancer agents that share similar anticancer fingerprints and mechanismsTarget DescriptorMETCDK4YES1DRD3TP53WNT1MYCAKT1ABRCCND1
Genes (10): ABR, AKT1, CCND1, CDK4, DRD3, MET, MYC, TP53, WNT1, YES1
